Paper: PMC13612798
Source: Rummagene, which extracts columns of genes from supplementary tables. Genes are given as human symbols even where the study used another organism, and not in the table's order.

Column: 10571_2026_1819_MOESM10_ESM.xlsx-Colocalization_results-Unnamed_7; 10571_2026_1819_MOESM11_ESM.xlsx-Druggability-Supplementary_Table_9_Druggability_assessment_of_prioritized_protein_targets; 10571_2026_1819_MOESM12_ESM.xlsx-Protein-level_comparison-Unnamed_2
Genes (14): PVR, NECTIN2, SERPINF2, EPHB4, DPEP1, APOE, FKBPL, ATXN2L, LILRA5, TREM2, GRN, BLNK, CSF3, ACE

Column: 10571_2026_1819_MOESM12_ESM.xlsx-Reference_details-Unnamed_3
Genes (8): NECTIN2, ACE, CSF3, TREM2, APOE, EPHB4, LILRA5, PVR
